Paper: PMC10682820
Gene lists read by software from the paper's tables and supplementary files (Rummagene). Names were converted to human gene symbols, whatever the organism studied; row order is not kept.

Column: Table_1.docx-11-Unnamed_0
Caption: The original contributions presented in the study are included in the article/**Supplementary material**  Click here for additional data file
Genes (10): ATP5PF, F10, F11, F12, F2, F3, F5, F7, F8, F9
